Paper: PMC8922566
Gene lists read by software from the paper's tables and supplementary files (Rummagene). Names were converted to human gene symbols, whatever the organism studied; row order is not kept.

Column: v2.xml-Table_2-Gene
Genes (5): COL1A2 FLI1 KLF5 NR4A1 WIF1

Column: v2.xml-Table_3-Target_genes
Genes (12): COL1A1 FOSL2 IRF8 ITGB3 MMP1 PDGFRB PLAU PPARG SMAD3 SMAD7 STAT6 TNFSF13B
